Paper: PMC6953999
Source: Rummagene, which extracts columns of genes from supplementary tables. Genes are given as human symbols even where the study used another organism, and not in the table's order.

Column: v1.xml-Table_2-Gene
Genes (51): SKIC2 MASP2 HPS4 GUCY2C WAS DKC1 EPCAM IL10RB IL2RA CD3G DCLRE1C AICDA BTK SKIC3 ADA RAG2 CD40LG RET COL7A1 HPS1 NFAT5 STXBP2 RTEL1 NFKBIA ICOS STAT1 ADAM17 NCF4 IL10 DOCK8 SLC37A4 MVK IKBKG XIAP ZAP70 IL2RG IL10RA IL21 NCF1 CYBB PLCG2 NCF2 PIK3R1 LIG4 MEFV FOXP3 RAG1 FERMT1 LRBA CYBA G6PC3
